Paper: PMC8524808
Gene lists read by software from the paper's tables and supplementary files (Rummagene). Names were converted to human gene symbols, whatever the organism studied; row order is not kept.

Column: main.nxml--Experiment
Caption: contributed to the decrease in PM2.5 concentration. More detailed information can be found in **Table 1**  Design of WRF-Chem sensitivity experimentsC1preC2preC1C2C3C4C5C6
Genes (5): C2, C3, C4A, C6, C5
